Paper: PMC8461768 (part 2 of 3)
Gene lists read by software from the paper's tables and supplementary files (Rummagene). Names were converted to human gene symbols, whatever the organism studied; row order is not kept.

Column: oc1c00616_si_002.xlsx-competition_membrane_HEK293T-Unnamed_2
Caption: oc1c00616_si_002.xlsx
Genes (862): AAAS, AARS1, AARS2, ABCB7, ABCD3, ABCF1, ACAA1, ACACA, ACAT1, ACIN1, ACSL3, ACTA1, ACTB, ACTC1, ACTG1, ACTN1, ACTN4, ADAR, ADNP, AFG3L2, AGK, AGPS, AGTRAP, AHCTF1, AIFM1, AK2, AKAP17A, ALDH18A1, ALDH1A2, ALDH1B1, ALDH2, ALDH3A2, ALDOA, ALYREF, ANP32A, ANP32B, ANXA2, ANXA5, ANXA6, ANXA7, AP3D1, APEX1, API5, APMAP, ARF1, ARF3, ARGLU1, ARL6IP4, ARMCX3, ASPH, ATAD1, ATAD3A, ATAD3B, ATP1A1, ATP2A2, ATP2B1, ATP2B4, ATP5F1A, ATP5F1B, ATP5F1C, ATP5ME, ATP5MF, ATP5MK, ATP5PB, ATP5PF, ATP5PO, ATRX, BAX, BAZ1B, BCAP31, BCLAF1, BMS1, BOP1, BRD2, BRD3, BRD4, BRI3BP, BRIX1, BRMS1L, BRPF1, BSG, BUB3, BUD31, C11orf98, C1QBP, C1orf35, C1orf52, CACTIN, CALR, CANX, CASP14, CBX1, CBX2, CBX3, CBX5, CCDC86, CCT3, CCT4, CCT6A, CCT7, CCT8, CD99, CDC40, CDC5L, CDH2, CDIPT, CDK11A, CDK11B, CDK12, CEBPZ, CENPB, CHCHD3, CHD1, CHD2, CHD4, CHERP, CHLSN, CISD1, CKAP4, CKB, CKMT1A, CLCC1, CLINT1, CLTC, COIL, COPA, COPB2, COX17, COX4I1, COX5A, COX6C, COXFA4, CPNE1, CPNE3, CPSF6, CSE1L, CTNNBL1, CTNND1, CTR9, CUL4B, CYB5B, CYB5R3, CYC1, CYCS, CYP51A1, DAD1, DAZAP1, DCD, DDOST, DDX1, DDX17, DDX18, DDX21, DDX23, DDX27, DDX39B, DDX3Y, DDX46, DDX5, DDX50, DDX52, DDX54, DEGS1, DEK, DHX15, DHX30, DHX9, DKC1, DLD, DNAJA1, DNAJA2, DNTTIP2, DRAP1, DSG1, DSP, EBNA1BP2, EEF1A1, EEF1G, EEF2, EFTUD2, EIF2S1, EIF2S2, EIF3A, EIF3C, EIF3D, EIF3G, EIF3L, EIF4A1, EIF4A3, EIF4G1, EIF5B, ELAVL1, ELMOD2, EMD, ENO1, EPB41L2, EPHX1, EPRS1, EWSR1, EXOSC10, EXOSC9, FADS1, FADS2, FAM133B, FARSB, FAU, FBL, FEN1, FIP1L1, FKBP3, FKBP4, FLG2, FTSJ3, FUBP1, FUBP3, FUS, GANAB, GAPDH, GHITM, GLUD1, GNAI2, GNAI3, GNB1, GNL2, GNL3, GPALPP1, GPATCH4, GPATCH8, GTF2F1, GTF2I, GTPBP4, H1-0, H1-10, H1-2, H1-3, H2AC11, H2AC12, H2AC14, H2AC18, H2AC20, H2AC7, H2AJ, H2AZ1, H2AZ2, H2BC11, H2BC12, H2BC13, H2BC14, H2BC15, H2BC17, H2BC18, H2BC21, H2BC3, H2BC5, H2BC9, H3-3A, H3-4, H3C1, H3C15, H4C1, HACD3, HADHA, HADHB, HBA1, HCCS, HDAC1, HDAC2, HDGF, HDGFL2, HEATR1, HK1, HLA-C, HMGA1, HMGA2, HMGB1, HMGB2, HMGB3, HMGN1, HMGN2, HMGN5, HMOX2, HMX3, HNRNPA0, HNRNPA1, HNRNPA2B1, HNRNPA3, HNRNPAB, HNRNPC, HNRNPD, HNRNPDL, HNRNPF, HNRNPH1, HNRNPH3, HNRNPK, HNRNPL, HNRNPM, HNRNPR, HNRNPU, HNRNPUL1, HNRNPUL2, HP1BP3, HRNR, HSD17B10, HSD17B12, HSD17B4, HSDL1, HSP90AA1, HSP90AB1, HSP90B1, HSPA1A, HSPA1B, HSPA1L, HSPA5, HSPA6, HSPA8, HSPA9, HSPD1, IARS1, IER3IP1, IGF2BP1, IGF2BP3, IK, ILF2, ILF3, IMMT, IMPDH2, INTS3, IPO5, IRS4, IWS1, JUP, KAT7, KDELR1, KDM1A, KHDRBS1, KHSRP, KNOP1, KPNA2, KPNB1, KRI1, KRT1, KRT10, KRT13, KRT14, KRT16, KRT17, KRT19, KRT2, KRT5, KRT6A, KRT6B, KRT6C, KRT72, KRT73, KRT74, KRT77, KRT78, KRT79, KRT9, L2HGDH, LAS1L, LBR, LDHB, LETM1, LLPH, LMNA, LMNB1, LMNB2, LOC102724594, LRPPRC, LRRC59, LUC7L, LUC7L2, LUC7L3, LYAR, MACROH2A1, MACROH2A2, MAK16, MAOA, MAOB, MARCKS, MARCKSL1, MATR3, MAVS, MAX, MBLAC2, MBOAT7, MCCC1, MDC1, MDH2, METAP1, MFAP1, MGST3, MKI67, MLEC, MNX1, MOGS, MOXD1, MPC2, MRPL20, MRPL34, MRPL47, MRPL57, MRPS14, MRPS15, MRPS21, MRPS34, MRTO4, MSH6, MSMO1, MT-ATP6, MT-CO2, MTCH2, MYADM, MYBBP1A, MYH9, NACA, NANS, NAP1L1, NAT10, NCBP3, NDUFA5, NDUFA9, NDUFB5, NDUFS1, NDUFS2, NDUFS3, NDUFS8, NIFK, NKAP, NKAPD1, NKRF, NKTR, NNT, NOC2L, NOC3L, NOC4L, NOL10, NOL7, NOLC1, NOM1, NONO, NOP14, NOP16, NOP2, NOP56, NOP58, NPM1, NPM3, NSA2, NUCKS1, NUCLEOLIN, NUMA1, NUP107, NUP155, NUP205, NUP210, NUP88, NUP93, OCIAD1, P4HB, PA2G4, PABPC1, PAF1, PAM16, PARP1, PC, PCBP1, PCBP2, PCCA, PCK2, PCYOX1, PDAP1, PDCD11, PDCD6IP, PDHA1, PDHB, PDIA3, PDIA6, PDS5B, PELP1, PES1, PEX14, PFN1, PGAM5, PGRMC1, PGRMC2, PHB1, PHB2, PHF14, PHF6, PHGDH, PHIP, PITRM1, PKM, PNISR, PNN, POLR1F, POLR2A, PPAN, PPIA, PPIB, PPIF, PPIG, PPP1CA, PPP1CB, PPP1CC, PRAF2, PRDX1, PRDX3, PRKDC, PRMT1, PRP4K, PRPF38A, PRPF38B, PRPF40A, PRPF6, PRPF8, PRSS1, PSIP1, PSMC2, PSMC5, PTBP1, PTCD3, PTGES2, PTMA, PTPN1, PTRH2, PUF60, PYCR1, PYCR2, RAB10, RAB2A, RAB7A, RACK1, RAD18, RALY, RAN, RANBP1, RANBP2, RBBP4, RBBP6, RBBP7, RBM14, RBM19, RBM25, RBM26, RBM28, RBM34, RBM39, RBMX, RBMX2, RCC1, RCC2, REEP5, RER1, RFC1, RFC3, RIOK1, RNF2, RNPS1, RP9, RPF2, RPL10, RPL10A, RPL11, RPL12, RPL13, RPL13A, RPL14, RPL15, RPL17, RPL18, RPL18A, RPL19, RPL21, RPL22, RPL22L1, RPL23, RPL23A, RPL24, RPL26, RPL26L1, RPL27, RPL27A, RPL28, RPL29, RPL3, RPL30, RPL31, RPL32, RPL34, RPL35, RPL35A, RPL36, RPL36A, RPL36AL, RPL37, RPL37A, RPL38, RPL39, RPL4, RPL5, RPL6, RPL7, RPL7A, RPL7L1, RPL8, RPL9, RPLP1, RPLP2, RPN1, RPN2, RPS10, RPS11, RPS12, RPS13, RPS14, RPS15A, RPS16, RPS17, RPS18, RPS19, RPS2, RPS20, RPS23, RPS24, RPS25, RPS26, RPS27, RPS27A, RPS3, RPS3A, RPS4X, RPS5, RPS6, RPS7, RPS8, RPS9, RPSA, RRP1, RRP12, RRP15, RRP1B, RRP9, RRS1, RSBN1L, RSF1, RSL1D1, RSRC1, RSRC2, RTCB, RTF1, RTN3, RTN4, RUVBL1, RUVBL2, S100A9, SACM1L, SAFB, SAMM50, SAP30BP, SARNP, SART1, SCAF1, SCAMP3, SCCPDH, SCD, SCP2, SCRN3, SDHA, SDHB, SEC11A, SEC22B, SEC61A1, SEC62, SEC63, SENP3, SERBP1, SET, SF3B1, SF3B2, SF3B3, SF3B6, SFPQ, SFXN1, SHMT2, SLC16A1, SLC1A5, SLC25A1, SLC25A10, SLC25A11, SLC25A13, SLC25A17, SLC25A19, SLC25A20, SLC25A24, SLC25A3, SLC25A4, SLC25A5, SLC25A6, SLC29A1, SLC35F2, SLC39A7, SLC3A2, SLC7A1, SLC7A5, SMARCA4, SMARCA5, SMPD4, SND1, SNRNP200, SNRNP27, SNRNP70, SNRPB, SNRPD1, SNRPD2, SNRPD3, SNRPE, SNRPF, SNRPN, SNU13, SON, SPCS2, SPCS3, SPTAN1, SPTLC1, SREK1, SREK1IP1, SRP14, SRPK1, SRPRB, SRRM1, SRRM2, SRRT, SRSF1, SRSF10, SRSF11, SRSF12, SRSF2, SRSF3, SRSF4, SRSF5, SRSF6, SRSF7, SRSF8, SRSF9, SSR3, SSRP1, STOML2, STRAP, STT3A, STT3B, SUB1, SUPT16H, SURF6, SYNCRIP, TARDBP, TARS2, TBL2, TBL3, TCOF1, TCP1, TEX10, TEX264, TFAM, TFRC, THOC2, THRAP3, TIMM44, TIMM50, TIMMDC1, TMA16, TMCO1, TMED10, TMEM126A, TMEM167A, TMEM214, TMEM33, TMPO, TMX1, TNPO1, TOMM22, TOMM40, TOMM70, TOP1, TOP2A, TOP2B, TOR1AIP1, TP53, TPI1, TRA2A, TRA2B, TRAP1, TRIM28, TSLIG3A, TSPO, TUBA1A, TUBA1B, TUBA1C, TUBA8, TUBB, TUBB2A, TUBB2B, TUBB3, TUBB4B, TUFM, TXN, U2AF1, U2AF2, U2SURP, UBA1, UBA52, UBTF, UPF3B, UQCR10, UQCRC1, UQCRC2, UQCRH, UQCRQ, USP7, UTP18, UTP20, UTP25, UTP3, UTP6, VAT1, VCP, VDAC1, VDAC2, VDAC3, VIM, VKORC1L1, VRK1, WDR3, WDR36, XPC, XPO1, XRCC1, XRCC5, XRCC6, XRN2, YBX1, YBX3, YTHDC1, YTHDF2, YWHAB, YWHAE, YWHAH, YWHAZ, ZC3H11A, ZC3H18, ZC3HAV1, ZCCHC10, ZCCHC17, ZFR, ZMPSTE24, ZNF326, ZNF428, ZNF512, ZNF638, ZRANB2

Column: oc1c00616_si_002.xlsx-enrichment_soluble_MDA-MB-231-Unnamed_2
Caption: oc1c00616_si_002.xlsx
Genes (960): ABCE1, ABCF1, ABHD10, ABHD11, ACACA, ACAD9, ACADS, ACADVL, ACAT1, ACAT2, ACBD3, ACIN1, ACLY, ACO2, ACOT7, ACOT9, ACSF2, ACTA1, ACTB, ACTC1, ACTG1, ACTN1, ACTN4, ACTR2, ACTR3, ADRM1, ADSL, AHCY, AHNAK, AHSA1, AIFM1, AIP, AK1, AK2, AKR1B1, ALDH18A1, ALDH1B1, ALDH2, ALDH3A2, ALDH7A1, ALDH9A1, ALDOA, ALDOC, ALYREF, AMD1, ANP32A, ANP32B, ANP32E, ANXA1, ANXA2, ANXA3, ANXA5, ANXA6, AP2B1, AP3B1, AP3D1, APEX1, API5, APOB, ARCN1, ARF1, ARF3, ARF4, ARF6, ARHGDIA, ARL2, ARPC1B, ARPC2, ARPC3, ARPC4, ARPC5, ATIC, ATL3, ATP1A1, ATP5F1A, ATP5F1B, ATP5IF1, ATP5PB, ATP6V1A, ATXN2L, B2M, BASP1, BCAP31, BCLAF1, BLVRB, BUB3, BUD13, C1QBP, CACYBP, CALD1, CALM1, CALM2, CALM3, CALR, CALU, CANX, CAP1, CAPG, CAPN1, CAPN2, CAPNS1, CAPRIN1, CAPZB, CARM1, CAV1, CAVIN1, CAVIN2, CAVIN3, CBR1, CBX1, CBX3, CCAR2, CCT2, CCT3, CCT4, CCT5, CCT6A, CCT7, CCT8, CD44, CDC37, CDC42, CDK1, CDKN2AIP, CDV3, CFL1, CHD4, CHMP4A, CHMP4B, CHTOP, CIROZ, CKAP4, CLIC1, CLIC4, CLPP, CLTA, CLTC, CMBL, CNN2, CNN3, CNOT12, CNP, CNPY2, CNPY3, COPA, COPB1, COPB2, COPG1, CORO1B, CORO1C, COTL1, COX17, CPNE1, CPOX, CPSF7, CRAT, CS, CSE1L, CSRP1, CSTB, CSTF1, CSTF2, CSTF3, CTSA, CTSB, CTSD, CTSZ, CTTN, CUL4B, CUTA, CYB5R3, CYCS, DAP, DARS1, DAZAP1, DBN1, DBNL, DCTN2, DDX17, DDX21, DDX23, DDX39A, DDX39B, DDX3X, DDX46, DDX5, DDX6, DECR1, DEK, DES, DHX15, DHX9, DIABLO, DLAT, DLD, DLST, DNTTIP2, DR1, DTYMK, DUT, DYNC1H1, DYNC1I2, DYNC1LI1, DYNLL1, ECH1, ECHS1, ECI1, ECI2, EEA1, EEF1A1, EEF1B2, EEF1D, EEF1G, EEF2, EFHD2, EHD1, EIF1AD, EIF2S2, EIF2S3, EIF2S3B, EIF3A, EIF3B, EIF3C, EIF3CL, EIF3D, EIF3G, EIF3H, EIF3J, EIF3L, EIF4A1, EIF4A2, EIF4A3, EIF4B, EIF4G1, EIF4H, EIF5, EIF5A, EIF6, ELAVL1, ELOC, ENO1, ENO2, ENY2, EPRS1, ERAP1, ERO1A, ERP29, ERP44, ESYT1, ESYT2, ETFA, ETFB, ETHE1, EWSR1, EXOSC9, EZR, FADS1, FADS2, FAM120A, FASN, FASTKD4, FBL, FDPS, FEN1, FH, FKBP1A, FKBP2, FKBP3, FKBP4, FLNA, FLNB, FLNC, FTH1, FTL, FUBP1, FUCA1, FUS, G3BP1, G6PD, GAA, GANAB, GAPDH, GATD3, GDI2, GFPT1, GLB1, GLO1, GLS, GLUD1, GMFB, GNAI2, GNB1, GNB2, GNB4, GNS, GOT2, GPATCH8, GPI, GPS1, GPX1, GRPEL1, GSN, GSS, GSTK1, GSTM3, GSTO1, GSTP1, GTF2I, H1-0, H1-10, H1-2, H2AC11, H2AC12, H2AC14, H2AC18, H2AC20, H2AC21, H2AJ, H2AX, H2AZ1, H2AZ2, H2BC11, H2BC12, H2BC13, H2BC14, H2BC15, H2BC17, H2BC18, H2BC21, H2BC3, H2BC5, H2BC9, H3-4, H4C1, HADH, HADHA, HADHB, HCCS, HCFC1, HDAC1, HDAC2, HDGF, HDGFL2, HDHD5, HEBP1, HEXIM1, HIBADH, HIBCH, HINT2, HK1, HLA-A, HMGA1, HMGB1, HMGB2, HMGN2, HNRNPA0, HNRNPA1, HNRNPA2B1, HNRNPA3, HNRNPAB, HNRNPC, HNRNPD, HNRNPDL, HNRNPF, HNRNPH1, HNRNPH2, HNRNPH3, HNRNPK, HNRNPL, HNRNPM, HNRNPR, HNRNPU, HNRNPUL1, HNRNPUL2, HP1BP3, HPCAL1, HPRT1, HSD17B10, HSD17B11, HSD17B4, HSP90AA1, HSP90AB1, HSP90B1, HSPA1A, HSPA1B, HSPA1L, HSPA2, HSPA4, HSPA4L, HSPA5, HSPA6, HSPA8, HSPA9, HSPB1, HSPD1, HSPE1, HSPH1, HTATSF1, HYOU1, IARS2, IDH1, IDH2, IDH3A, IDH3B, IFI16, IFIT3, ILF2, ILF3, IMPDH2, IPO5, IQGAP1, ISG15, ITGB4, KDM1A, KHDRBS1, KHSRP, KIF14, KIF5B, KPNB1, KRT1, KRT10, KRT14, KRT16, KRT18, KRT19, KRT2, KRT5, KRT6A, KRT6B, KRT6C, KRT7, KRT8, KRT9, KTN1, LAP3, LARP7, LASP1, LBR, LDHA, LDHB, LETM1, LGALS1, LIMA1, LMNA, LMNB1, LMNB2, LMO7, LOC102724023, LOC102724594, LONP1, LRPAP1, LRPPRC, LRRFIP1, LUC7L, LUC7L2, LUC7L3, LYAR, MACF1, MACROH2A1, MANF, MAOA, MAP1B, MAP4, MAPRE1, MARCKS, MAT2A, MAT2B, MATR3, MBOAT7, MCCC1, MCCC2, MCM2, MCM3, MCM4, MCM6, MDH1, MDH2, MESD, MKI67, MRE11, MRPL12, MRPL14, MRPL20, MRPL51, MRPS14, MRPS15, MRPS17, MRPS21, MRPS34, MRPS7, MSN, MTA2, MTDH, MTHFD1, MTPN, MYDGF, MYH9, MYL12A, MYL12B, MYL6, MYO1C, MYOF, NAA15, NACA, NAE1, NAMPT, NANS, NAP1L1, NAP1L4, NDUFAB1, NELFE, NENF, NES, NFU1, NHERF1, NIBAN1, NIBAN2, NIPSNAP3A, NME1, NME2, NME6, NMT1, NOLC1, NONO, NOP58, NPC2, NPEPPS, NPM1, NPM3, NSFL1C, NT5DC2, NT5DC3, NT5E, NUCB2, NUCKS1, NUCLEOLIN, NUMA1, NUP153, NUP214, NUP50, OAT, OGFR, OLA1, OTOP2, OTUB1, P3H1, P4HA1, P4HB, PA2G4, PABPC1, PABPN1, PACSIN2, PAFAH1B1, PAIP1, PARK7, PARVA, PBDC1, PC, PCBP1, PCBP2, PCBP3, PCCA, PCK2, PCNA, PDAP1, PDCD5, PDCD6IP, PDHA1, PDHB, PDIA3, PDIA4, PDIA6, PDLIM1, PDS5A, PEBP1, PEPD, PFDN2, PFKP, PFN1, PGAM1, PGD, PGK1, PGM1, PGM2, PHF3, PICALM, PKM, PLAA, PLD3, PLEC, PLIN3, PLP2, PLS3, PML, PODXL, POLDIP2, POLR2H, PPA1, PPA2, PPIA, PPIB, PPIC, PPIF, PPM1G, PPP1CA, PPP1CC, PPP1R12A, PPP2CA, PPP2CB, PPP2R1A, PPP2R5D, PPP4R2, PPP4R3A, PRDX1, PRDX2, PRDX3, PRDX4, PRDX5, PRDX6, PRKAR2A, PRKCSH, PRMT1, PRPF19, PRPF3, PRPF31, PRPF40A, PRPH, PRRC2C, PSIP1, PSMA1, PSMA2, PSMA3, PSMA4, PSMA6, PSMA7, PSMA8, PSMB1, PSMB4, PSMB5, PSMB6, PSMB7, PSMC1, PSMC2, PSMC5, PSMC6, PSMD1, PSMD11, PSMD13, PSMD2, PSMD3, PSMD4, PSMD7, PSME1, PSME2, PSME3, PSPC1, PTBP1, PTCD3, PTGES2, PTGES3, PTMA, PTPN1, PYCR2, PYGB, RAB10, RAB11FIP5, RAB1A, RAB2A, RAB5A, RAB5C, RAB7A, RAC1, RAC2, RACK1, RAD21, RALY, RAN, RANBP1, RANBP2, RANBP3, RANGAP1, RARS1, RBBP5, RBBP7, RBM25, RBM26, RBM27, RBM3, RBM39, RBMX, RCN1, RCN2, RCN3, REEP5, RFC1, RFC3, RGS10, RHOA, RHOC, RNH1, RNPS1, RPL10A, RPL13, RPL13A, RPL14, RPL15, RPL17, RPL18, RPL18A, RPL19, RPL21, RPL22, RPL23, RPL23A, RPL24, RPL26, RPL27, RPL27A, RPL28, RPL29, RPL3, RPL30, RPL31, RPL32, RPL34, RPL35, RPL35A, RPL36A, RPL36AL, RPL37A, RPL39, RPL4, RPL5, RPL6, RPL7, RPL7A, RPLP0, RPLP1, RPLP2, RPN1, RPRD1B, RPS10, RPS11, RPS13, RPS14, RPS15, RPS15A, RPS16, RPS17, RPS18, RPS19, RPS2, RPS20, RPS23, RPS24, RPS25, RPS26, RPS27, RPS27A, RPS27L, RPS28, RPS29, RPS3, RPS3A, RPS4X, RPS6, RPS8, RPS9, RPSA, RRBP1, RRP9, RSL1D1, RTN3, RTN4, RUFY1, RUVBL1, RUVBL2, S100A11, S100A16, S100A4, S100A6, SAFB, SAP30BP, SAR1A, SAR1B, SARNP, SART1, SART3, SCFD1, SCP2, SDHA, SEC22B, SERBP1, SERPINB1, SERPINB6, SERPINB9, SERPINH1, SET, SF3A1, SF3A3, SF3B1, SF3B2, SF3B3, SF3B4, SFN, SFPQ, SGSH, SH3GLB1, SHMT2, SLC25A24, SLC25A3, SLC25A5, SLC25A6, SLC2A1, SLC3A2, SLIRP, SLK, SMARCC2, SMARCE1, SMC1A, SMC3, SMCHD1, SMN1, SND1, SNRNP200, SNRNP27, SNRNP70, SNRPA, SNRPB, SNRPB2, SNRPC, SNRPD1, SNRPD2, SNRPD3, SNRPE, SNRPF, SNRPN, SNU13, SNX1, SNX2, SNX3, SOD2, SON, SP100, SPTAN1, SPTBN1, SPTBN4, SQSTM1, SRP14, SRRM1, SRRM2, SRRT, SRSF1, SRSF11, SRSF2, SRSF3, SRSF4, SRSF6, SRSF7, SSB, SSBP1, SSRP1, ST13, STIP1, STMN1, STRAP, SUB1, SUCLA2, SUCLG1, SUCLG2, SUMF2, SUMO2, SVIL, SYNCRIP, TAGLN, TAGLN2, TALDO1, TARDBP, TARS1, TBCA, TCOF1, TCP1, TGM2, TGOLN2, THRAP3, TIMM13, TIMM44, TJP1, TJP2, TKT, TLN1, TMA7, TMED10, TMEM33, TMPO, TMX1, TNPO1, TNPO2, TP53BP1, TPD52L2, TPI1, TPM3, TPM4, TPP1, TPR, TPT1, TRAP1, TRIM28, TRIR, TRMT10C, TSFM, TSLIG3B, TTC1, TUBA1A, TUBA1B, TUBB, TUBB2A, TUBB2B, TUBB3, TUBB4B, TUBB6, TUFM, TXN, TXNDC5, TXNIP, TXNRD1, U2AF1, U2AF2, UBA1, UBAP2L, UGDH, USO1, VAPA, VASP, VAT1, VCL, VCP, VDAC2, VIM, VPS26A, VPS35, WARS1, WDHD1, WDR1, WTAP, XPO1, XRCC1, XRCC5, XRCC6, XRN2, YBX1, YWHAB, YWHAE, YWHAG, YWHAH, YWHAQ, YWHAZ, ZC3H15, ZEB1, ZNF185

Column: oc1c00616_si_002.xlsx-competition_soluble_MDA-MB-231-Unnamed_2
Caption: oc1c00616_si_002.xlsx
Genes (1044): AACS, AARS1, AASDHPPT, ABCE1, ABCF1, ABHD10, ACAA1, ACACA, ACAD9, ACADSB, ACADVL, ACAT1, ACAT2, ACIN1, ACLY, ACO1, ACO2, ACOT7, ACOT9, ACSF2, ACSL3, ACSL4, ACTA1, ACTB, ACTC1, ACTG1, ACTN1, ACTN4, ACTR2, ACTR3, ADD1, ADH5, ADRM1, ADSL, AHCY, AHNAK, AHNAK2, AHSA1, AIFM1, AIMP1, AIMP2, AIP, AKR1B1, ALB, ALDH18A1, ALDH1B1, ALDH2, ALDH3A2, ALDH6A1, ALDH7A1, ALDH9A1, ALDOA, ALDOC, ANP32B, ANP32E, ANXA1, ANXA2, ANXA3, ANXA5, ANXA6, AP2B1, AP3D1, APEH, APEX1, API5, APOB, APRT, ARCN1, ARF1, ARF3, ARF4, ARF5, ARF6, ARHGAP29, ARHGDIA, ARPC1B, ARPC2, ARPC3, ARPC4, ATIC, ATL3, ATP1A1, ATP2A2, ATP5F1A, ATP5F1B, ATP5IF1, ATP6V1A, ATXN2L, BAX, BCAP31, BCAT2, BLVRA, BLVRB, BUB3, BZW1, C1QBP, CACYBP, CAD, CALD1, CALM1, CALM2, CALM3, CALR, CALU, CAND1, CANX, CAP1, CAPG, CAPN1, CAPN2, CAPNS1, CAPRIN1, CAPZA1, CAPZA2, CAPZB, CARM1, CARS1, CARS2, CAT, CAV1, CAVIN1, CAVIN2, CBR1, CBX3, CCAR1, CCAR2, CCT2, CCT3, CCT4, CCT5, CCT6A, CCT7, CCT8, CD2AP, CD44, CDC37, CDK1, CFL1, CFL2, CHD4, CHD5, CHTOP, CIAPIN1, CKAP4, CKAP5, CLIC1, CLIC4, CLPP, CLPX, CLTA, CLTC, CMBL, CMPK1, CNDP2, CNN2, CNN3, CNOT12, CNPY3, COLGALT1, COPA, COPB1, COPB2, COPG1, COPG2, CORO1B, CORO1C, COTL1, COX17, CPNE1, CPOX, CPSF3, CS, CSDE1, CSE1L, CSRP1, CSTB, CSTF2, CSTF3, CTBP1, CTBP2, CTNNA1, CTPS1, CTSA, CTSB, CTSC, CTSD, CTSZ, CTTN, CUL4B, CUTA, CYCS, CYFIP1, CYRIB, DARS1, DAZAP1, DBN1, DBNL, DCTN1, DCTN2, DDAH1, DDB1, DDX17, DDX39B, DDX3X, DDX46, DDX5, DDX6, DECR1, DHX15, DHX9, DIAPH1, DIS3, DLAT, DLD, DLST, DNAJB1, DNM2, DNMT1, DPP3, DPYSL2, DR1, DTD1, DTYMK, DUT, DYNC1H1, DYNC1I2, ECH1, ECHS1, ECI1, ECI2, EEA1, EEF1A1, EEF1B2, EEF1D, EEF1G, EEF2, EFHD2, EFTUD2, EHD1, EHD4, EIF2A, EIF2S2, EIF2S3, EIF3A, EIF3B, EIF3C, EIF3CL, EIF3D, EIF3E, EIF3F, EIF3G, EIF3H, EIF3I, EIF3L, EIF4A1, EIF4A3, EIF4B, EIF4G1, EIF4G2, EIF4H, EIF5, EIF5A, EIF5B, EIF6, ELAVL1, ELOC, EMC10, ENO1, ENO2, EPRS1, EPS15L1, ERAP1, ERO1A, ERP29, ERP44, ESYT1, ESYT2, ETFA, ETFB, ETHE1, EWSR1, EZR, FADS1, FADS2, FAM114A1, FAM120A, FASN, FASTKD4, FDPS, FEN1, FH, FKBP1A, FKBP3, FKBP4, FKBP5, FKBP8, FLNA, FLNB, FLNC, FMNL2, FMNL3, FSCN1, FTH1, FUBP1, FUCA2, FUS, G3BP1, G6PD, GANAB, GAPDH, GART, GATD3, GBE1, GCN1, GDF5, GDI1, GDI2, GFPT1, GIPC1, GIPC3, GLB1, GLO1, GLOD4, GLRX3, GLS, GLUD1, GMFB, GMPS, GNAI2, GNB1, GNB2, GNB4, GNS, GOLGA2, GOLGB1, GOT1, GOT2, GPI, GRPEL1, GSN, GSPT1, GSPT2, GSS, GSTK1, GSTM1, GSTM2, GSTM3, GSTM4, GSTM5, GSTO1, GSTP1, GTF2I, H1-0, H1-2, H1-4, H2AC11, H2AC12, H2AC14, H2AC18, H2AC20, H2AC21, H2AJ, H2AZ1, H2AZ2, H2BC11, H2BC12, H2BC14, H2BC15, H2BC17, H2BC18, H2BC21, H2BC3, H2BC5, H2BC9, H3-3A, H3-4, H3-5, H3C1, H3C15, H4C1, HADH, HADHA, HADHB, HARS1, HAT1, HCCS, HCFC1, HDAC1, HDGF, HDLBP, HGS, HIBADH, HIBCH, HINT2, HK1, HK2, HLA-A, HLA-C, HMGB1, HMGB2, HNRNPA0, HNRNPA1, HNRNPA2B1, HNRNPA3, HNRNPAB, HNRNPC, HNRNPD, HNRNPDL, HNRNPF, HNRNPH1, HNRNPH2, HNRNPH3, HNRNPK, HNRNPL, HNRNPM, HNRNPR, HNRNPU, HNRNPUL1, HPCAL1, HPRT1, HSD17B10, HSD17B11, HSD17B12, HSD17B4, HSDL2, HSP90AA1, HSP90AB1, HSP90B1, HSPA1A, HSPA1B, HSPA1L, HSPA4, HSPA4L, HSPA5, HSPA6, HSPA8, HSPA9, HSPB1, HSPD1, HSPE1, HSPH1, HUWE1, HYOU1, IARS1, IARS2, IDH1, IDH2, IDH3A, IDH3B, IFI16, IFIT1, IFIT3, IKBIP, ILF2, ILF3, IMMT, IMPDH2, INPP5F, IPO5, IPO7, IQGAP1, ISG15, ITGB4, ITPR3, JPT2, KCTD12, KDM1A, KHDRBS1, KHSRP, KIF5B, KLC1, KLC2, KPNA2, KPNA3, KPNB1, KRT1, KRT10, KRT14, KRT16, KRT18, KRT19, KRT2, KRT24, KRT6A, KRT6B, KRT6C, KRT7, KRT8, KRT9, KTN1, LACTB2, LAP3, LARS1, LASP1, LDHA, LDHB, LETM1, LGALS1, LGALS3BP, LIMA1, LMNA, LMNB1, LMNB2, LMO7, LOC102724023, LOC102724594, LONP1, LRPPRC, LRRFIP1, LTA4H, LUC7L2, LUC7L3, MACF1, MACROH2A1, MAOA, MAP1B, MAP4, MAPK14, MAPRE1, MARCKS, MAT2A, MATR3, MBOAT7, MCCC1, MCCC2, MCM2, MCM3, MCM4, MCM5, MCM6, MCM7, MDH1, MDH2, METAP2, MIF, MKI67, MMS19, MRPL12, MSH6, MSN, MTA2, MTHFD1, MTHFD1L, MTPN, MYDGF, MYG1, MYH10, MYH9, MYL12A, MYL12B, MYL6, MYL6B, MYO1C, MYO6, MYOF, NAA15, NAA50, NACA, NAE1, NAGK, NAMPT, NANS, NAP1L1, NASP, NCAPD2, NCBP1, NDRG1, NEFH, NELFB, NENF, NES, NFU1, NIBAN1, NIBAN2, NIT2, NME1, NME2, NONO, NPC2, NPEPPS, NPM1, NSFL1C, NSUN2, NT5DC3, NT5E, NUCLEOLIN, NUDC, NUDCD1, NUDT5, NUMA1, NUP107, NUP50, NUP88, NUP93, NUTF2, OAT, OGDH, OGFR, OLA1, OPTN, OSBPL3, OTUB1, OXSR1, P3H1, P4HA1, P4HA2, P4HB, PA2G4, PABPC1, PABPC1L2A, PABPC4, PACSIN2, PAFAH1B1, PAFAH1B3, PAICS, PAIP1, PAK2, PALM2AKAP2, PARK7, PARVA, PBDC1, PC, PCBP1, PCBP2, PCCA, PCK2, PCNA, PCYOX1, PCYT2, PDCD5, PDCD6IP, PDE12, PDHA1, PDHB, PDIA3, PDIA4, PDIA6, PDLIM1, PDLIM7, PDS5A, PEBP1, PEPD, PFDN5, PFKL, PFKP, PFN1, PGAM1, PGD, PGK1, PGK2, PGM1, PGM2, PHYHD1, PICALM, PITPNB, PITRM1, PKM, PLAA, PLD3, PLEC, PLIN3, PLOD3, PLP2, PLS3, PML, PNP, PODXL, POFUT1, POGLUT3, PPA1, PPA2, PPIA, PPIB, PPIF, PPM1G, PPME1, PPP1CA, PPP1CC, PPP1R12A, PPP2CA, PPP2CB, PPP2R1A, PPP2R5D, PPP3CA, PPP4R3A, PPP5C, PPP6R3, PRDX1, PRDX2, PRDX3, PRDX4, PRDX5, PRDX6, PRKAR1A, PRKCI, PRKCSH, PRKDC, PRMT1, PRMT5, PRPF19, PRPF40A, PRPF8, PRRC1, PRRC2C, PSMA1, PSMA2, PSMA3, PSMA4, PSMA5, PSMA6, PSMA7, PSMB1, PSMB2, PSMB3, PSMB4, PSMB5, PSMB6, PSMB7, PSMC1, PSMC2, PSMC3, PSMC4, PSMC5, PSMC6, PSMD1, PSMD11, PSMD12, PSMD13, PSMD14, PSMD2, PSMD3, PSMD4, PSMD5, PSME1, PSME2, PSME3, PSPC1, PTBP1, PTCD3, PTGES2, PTPA, PTPN1, PTPN11, PUF60, PYCR2, PYGB, PYGL, QDPR, QRICH1, RAB10, RAB11A, RAB11B, RAB14, RAB1A, RAB1B, RAB2A, RAB35, RAB5C, RAB7A, RAC1, RAC2, RACK1, RAD21, RAD23B, RAD50, RAN, RANBP1, RANBP2, RANBP3, RANGAP1, RARS1, RBBP4, RBBP5, RBBP7, RBM12, RBM39, RBM4, RBMX, RCC1, RCN1, RCN2, RDX, REEP5, RFC3, RGS10, RHOA, RHOC, RNH1, RNPEP, RPA1, RPL13, RPL15, RPL18, RPL18A, RPL19, RPL21, RPL22, RPL23, RPL24, RPL26, RPL28, RPL29, RPL3, RPL31, RPL32, RPL34, RPL35, RPL36, RPL38, RPL4, RPL6, RPLP0, RPLP1, RPLP2, RPRD1B, RPS10, RPS13, RPS14, RPS16, RPS18, RPS2, RPS23, RPS24, RPS27, RPS27A, RPS27L, RPS3, RPS3A, RPS4X, RPS6, RPS8, RPS9, RPSA, RRBP1, RRP9, RTCB, RTN3, RTN4, RTRAF, RUFY1, RUVBL1, RUVBL2, S100A11, S100A16, S100A4, S100A6, SAR1A, SART3, SBDS, SCP2, SCRN1, SDHA, SEC13, SEC23A, SEC24C, SEC31A, SEPHS1, SERBP1, SERPINB1, SERPINB6, SERPINB9, SERPINH1, SET, SF1, SF3A1, SF3A2, SF3A3, SF3B1, SF3B2, SF3B3, SF3B4, SFN, SFPQ, SH3BGRL3, SH3GLB1, SH3GLB2, SHMT2, SLC16A3, SLC25A24, SLC25A3, SLC25A5, SLC2A1, SLC3A2, SLC4A1AP, SLC7A5, SLIRP, SLK, SMARCA5, SMARCC2, SMARCE1, SMC1A, SMC3, SMC4, SMCHD1, SMS, SND1, SNRNP70, SNRPA, SNRPA1, SNRPB2, SNRPC, SNRPD1, SNRPD3, SNRPE, SNRPF, SNU13, SNX1, SNX2, SOD2, SORD, SP100, SPAG9, SPTAN1, SPTBN1, SPTBN4, SQSTM1, SRI, SRM, SRP14, SRRT, SRSF1, SRSF11, SRSF2, SRSF6, SRSF8, SSB, SSBP1, ST13, STAM, STAT3, STIP1, STK10, STMN1, STRAP, SUCLA2, SUCLG1, SUCLG2, SUMF2, SUMO1, SUMO2, SVIL, SWAP70, SYNCRIP, TAGLN, TAGLN2, TALDO1, TARDBP, TARS1, TBCA, TBCB, TCERG1, TCOF1, TCP1, TES, TFAM, TGM2, THOP1, TIAL1, TIMM13, TIMM44, TJP2, TKT, TLN1, TMEM33, TMPO, TNPO1, TPD52L2, TPI1, TPM3, TPM4, TPR, TPT1, TRAP1, TRIM25, TRIM28, TRIM33, TRIP10, TRIP11, TRMT10C, TSLIG3B, TSN, TUBA1A, TUBA1B, TUBA1C, TUBA8, TUBB, TUBB2A, TUBB2B, TUBB3, TUBB4B, TUBB6, TUFM, TXN, TXNDC5, TXNRD1, TYMS, U2AF1, U2AF2, UBA1, UBA6, UBAP2L, UBE2I, UBE2L3, UBE2V1, UBQLN2, UCHL3, UGDH, UGP2, UPF1, USO1, USP14, USP5, UTRN, VARS1, VASP, VAT1, VCL, VCP, VDAC2, VIM, VPS26A, VPS35, VTN, WARS1, WDR1, WDR82, WTAP, XPNPEP1, XPO1, XRCC5, XRCC6, XRN2, YAP1, YARS1, YBX1, YWHAB, YWHAE, YWHAG, YWHAH, YWHAQ, YWHAZ, ZNF185, ZPR1, ZYX

Column: oc1c00616_si_002.xlsx-enrichment_membrane_MDA-MB-231-Unnamed_2
Caption: oc1c00616_si_002.xlsx
Genes (706): ACACA, ACIN1, ACOT9, ACSL5, ACTA1, ACTB, ACTC1, ACTG1, ACTN1, ACTN4, AFF4, AHCTF1, AHNAK, AHSG, AIFM1, AKAP17A, AKAP8L, ALDH1B1, ALDH2, ALDH3A1, ALDH3A2, ALDH9A1, ALDOA, ALYREF, ANXA1, ANXA11, ANXA2, ANXA3, ANXA4, ANXA5, ANXA6, ANXA7, AP3B1, APMAP, ARF1, ARF3, ARF4, ARG1, ARGLU1, ARL6IP4, ARL6IP5, ATAD3A, ATAD3B, ATP1A1, ATP1B1, ATP1B3, ATP2A2, ATP2B1, ATP5F1A, ATP5F1B, ATP5MK, ATP5PB, ATRX, B2M, BASP1, BAZ1B, BCAP31, BCLAF1, BMS1, BOP1, BRD2, BRD3, BRD4, BRIX1, BUD13, C11orf98, C19orf33, C1QBP, C1orf35, CACTIN, CALR, CALU, CANX, CAPG, CASP14, CAV1, CBX1, CBX3, CBX5, CCDC86, CCN1, CCNL1, CD63, CD74, CD9, CD99, CDC5L, CDK12, CFL1, CHCHD3, CHD4, CHERP, CHMP4B, CHMP6, CHTOP, CKAP4, CLIC1, CLTC, CNP, COIL, COX5A, COXFA4, CPNE1, CPNE3, CPSF6, CSTA, CTSD, CUL4B, CWC22, CYB5B, CYB5R3, CYBRD1, DAD1, DCD, DDOST, DDX17, DDX18, DDX21, DDX23, DDX24, DDX27, DDX39A, DDX39B, DDX3X, DDX46, DDX5, DDX54, DECR1, DEK, DERL1, DHX9, DKC1, DLAT, DLD, DLST, DNTTIP2, DSC1, DSG1, DSP, EBNA1BP2, EEF1A1, EEF1G, EEF2, EFTUD2, EIF2S2, EIF3C, EIF3CL, EIF3H, EIF4A1, EIF4A2, EIF4A3, EIF5B, EIF6, ELAVL1, ELOVL1, EMD, ENO1, ERH, ESYT1, ESYT2, EXOSC9, EZR, FADS1, FADS2, FAM120A, FASN, FBL, FLG, FLG2, FLNA, FLNB, FLNC, FTSJ3, FUS, GANAB, GAPDH, GAR1, GFPT1, GFPT2, GHITM, GLUD1, GLUD2, GNAI2, GNAI3, GNAS, GNB1, GNB2, GNB4, GNL2, GNL3, GOLIM4, GOT2, GPATCH4, GPATCH8, GSTP1, GTPBP4, H1-0, H1-10, H1-2, H1-3, H1-4, H2AC11, H2AC12, H2AC14, H2AC18, H2AC20, H2AC21, H2AC7, H2AJ, H2AZ1, H2AZ2, H2BC11, H2BC12, H2BC12L, H2BC13, H2BC14, H2BC15, H2BC17, H2BC18, H2BC21, H2BC3, H2BC5, H2BC9, H3-3A, H3-4, H3-5, H3C1, H3C15, H4C1, HACD3, HADHA, HADHB, HBA1, HCCS, HDAC1, HDAC2, HDGFL2, HLA-A, HLA-B, HLA-C, HMGA1, HMGA2, HMGB1, HMGN1, HMOX2, HNRNPA1, HNRNPA2B1, HNRNPA3, HNRNPC, HNRNPD, HNRNPDL, HNRNPF, HNRNPH1, HNRNPH2, HNRNPH3, HNRNPK, HNRNPL, HNRNPM, HNRNPR, HNRNPU, HNRNPUL1, HNRNPUL2, HP1BP3, HPCAL1, HRAS, HRNR, HSD17B12, HSP90AA1, HSP90AB1, HSP90B1, HSPA1A, HSPA1B, HSPA1L, HSPA5, HSPA6, HSPA8, HSPA9, HSPB1, HSPD1, IFI16, IFITM1, IFITM2, IFITM3, IKBIP, ILF2, ILF3, IMMT, IQGAP1, ITGA3, ITGB4, ITPR3, JAGN1, JUP, KAT7, KDELR1, KHSRP, KPRP, KRI1, KRT1, KRT10, KRT13, KRT14, KRT15, KRT16, KRT17, KRT18, KRT19, KRT2, KRT24, KRT27, KRT3, KRT4, KRT5, KRT6A, KRT6B, KRT6C, KRT7, KRT72, KRT73, KRT74, KRT76, KRT78, KRT79, KRT9, KTN1, LACTB, LDHA, LETM1, LGALS1, LGALS7, LIMA1, LLPH, LMNA, LMNB1, LMNB2, LOC102724594, LRPPRC, LRRC59, LUC7L, LUC7L2, LUC7L3, LYAR, MACROH2A1, MAOA, MAOB, MATR3, MBOAT7, MCCC1, MDH2, MGST1, MKI67, MLEC, MRPL20, MRPL34, MRPL57, MRPS14, MRPS15, MRTO4, MSN, MT-ATP6, MT-CO2, MTCH1, MTCH2, MTDH, MYADM, MYBBP1A, MYH9, MYL12A, MYL12B, MYL6, MYOF, NACA, NAT10, NCCRP1, NCEH1, NEFH, NHP2, NIFK, NKAP, NKAPD1, NNT, NOC3L, NOL10, NOL7, NOLC1, NONO, NOP2, NOP56, NOP58, NPM1, NPM3, NRAS, NSA2, NUCKS1, NUCLEOLIN, NUMA1, OAT, OCIAD2, OSBPL8, P4HB, PABPC1, PAF1, PARP1, PC, PCBP1, PCBP2, PCCA, PCYOX1, PDAP1, PDCD6IP, PDHB, PDIA3, PDIA6, PDS5B, PEBP1, PES1, PEX14, PFN1, PGAM5, PGRMC1, PGRMC2, PHB1, PHB2, PKM, PKP1, PLEC, PLIN3, PLP2, PNISR, PNN, PODXL, POF1B, POLR1G, PPAN, PPIA, PPIB, PPIG, PRAF2, PRDX1, PRDX2, PRKCSH, PRKDC, PRNP, PRP4K, PRPF38B, PRPF40A, PRPF6, PRPF8, PRSS1, PRSS2, PRSS3, PSIP1, PSMA4, PSMD2, PSPC1, PTBP1, PTCD3, PTPN1, RAB10, RAB11A, RAB11B, RAB14, RAB18, RAB2A, RAB5C, RAB7A, RAC2, RACK1, RALY, RAN, RAP1B, RBM14, RBM15, RBM25, RBM28, RBM34, RBM39, RBMX, RBMX2, RDX, REEP5, RER1, RHOA, RNPS1, RPF2, RPL10, RPL10A, RPL11, RPL12, RPL13, RPL13A, RPL14, RPL15, RPL17, RPL18, RPL18A, RPL19, RPL21, RPL22, RPL23A, RPL24, RPL26, RPL26L1, RPL27, RPL27A, RPL28, RPL29, RPL3, RPL30, RPL31, RPL32, RPL34, RPL35, RPL35A, RPL36, RPL36A, RPL36AL, RPL37A, RPL39, RPL4, RPL5, RPL6, RPL7, RPL7A, RPL7L1, RPL8, RPLP0, RPLP2, RPN1, RPN2, RPS10, RPS11, RPS12, RPS13, RPS14, RPS15A, RPS16, RPS17, RPS18, RPS19, RPS2, RPS23, RPS24, RPS25, RPS26, RPS27, RPS27A, RPS27L, RPS3, RPS3A, RPS4X, RPS5, RPS6, RPS8, RPS9, RPSA, RRBP1, RRP1, RRP15, RRP1B, RRP8, RRP9, RRS1, RSL1D1, RSRC1, RTF1, RTN3, RTN4, S100A16, S100A4, S100A6, S100A8, S100A9, SAFB, SART1, SBSN, SCAF1, SCAMP3, SCAMP4, SCCPDH, SCRN3, SEC62, SEL1L, SERBP1, SERPINB12, SERPINB3, SERPINH1, SF3B1, SF3B2, SF3B3, SFPQ, SFXN1, SFXN3, SHMT2, SLC16A3, SLC25A1, SLC25A11, SLC25A24, SLC25A3, SLC25A4, SLC25A5, SLC25A6, SLC2A1, SLC39A7, SLC3A2, SLC7A1, SLC7A5, SLK, SLTM, SND1, SNRNP200, SNRNP27, SNRNP70, SNRPD1, SNRPD2, SNRPD3, SNRPE, SNRPF, SOAT1, SON, SPTBN1, SQOR, SQSTM1, SREK1, SRPK1, SRRM1, SRRM2, SRRT, SRSF1, SRSF10, SRSF11, SRSF2, SRSF3, SRSF4, SRSF5, SRSF6, SRSF7, SRSF8, SRSF9, SSRP1, STOML2, STT3A, STT3B, STX4, SUB1, SUPT16H, SURF6, SYNCRIP, SYPL1, TCOF1, TEX264, TFRC, TGM3, TGOLN2, THRAP3, TKT, TLN1, TMBIM1, TMED10, TMEM123, TMEM167A, TMEM33, TMPO, TMX1, TOMM20, TOMM22, TOMM40, TOP1, TOP2A, TOR1AIP1, TPI1, TRA2A, TRA2B, TUBA1A, TUBA1B, TUBA1C, TUBB, TUBB4B, TUFM, TXN, U2AF1, U2AF2, U2SURP, UBTF, UQCR10, UQCRC2, UQCRQ, UTP3, VAPA, VAPB, VCP, VDAC1, VDAC2, VDAC3, VIM, XRCC5, XRCC6, YBX1, YWHAB, YWHAG, YWHAQ, YWHAZ, ZC3H18, ZCCHC10, ZCCHC17, ZRANB2
